Paper: PMC7817599
Source: Rummagene, which extracts columns of genes from supplementary tables. Genes are given as human symbols even where the study used another organism, and not in the table's order.

Column: 432_2020_Article_3427.nxml--Antibody
Caption: comprises of a core kinase cascade, starting with the activation of a pair of MST1/**2**  Overview of Hippo pathway proteins in PDAC, corresponding pancreatic tissue, liver metastasis and surrounding liver tissue of metastasized patientsMST1NegativeWeakMildStrongMST2LATS1LATS2pLATSpYAPYAP14-3-3TEAD1TEAD2TEAD3TEAD4
Genes (9): STK3, YAP1, TEAD3, LATS1, LATS2, TEAD4, MST1, TEAD1, TEAD2
